Gene lists read by software from the paper's tables and supplementary files (Rummagene). Names were converted to human gene symbols, whatever the organism studied; row order is not kept.

Genes (5): VEGFA MUC1 MUC16 WFDC2 HSPA1A
Column: pharmaceuticals-16-00849.pdf-1-Biomarkers_of

Paper: PMC10302970
